Paper: PMC2663566
Source: Rummagene, which extracts columns of genes from supplementary tables. Genes are given as human symbols even where the study used another organism, and not in the table's order.

Column: 1756-8722-2-6.nxml--Cytokine
Caption: maintenance of inflammatory processes. While it is impossible to discuss all the cytokines, Table **2**  Biological functions of the studied cytokines and some evidence on their expression related to radiation lung treatmentG-CSFGM-CSFIFN-γIL-1αIL-1βIL-2IL-4IL-5IL-6IL-7IL-9IL-10IL-12p70IL-13IL-15IL-17IP-10KCMCP-1MIP-1αRANTESTNF-αMIP-1β
Genes (14): CALCA CCL2 CCL5 CXCL10 IL10 IL13 IL15 IL17A IL2 IL4 IL5 IL6 IL7 IL9
